Gene lists read by software from the paper's tables and supplementary files (Rummagene). Names were converted to human gene symbols, whatever the organism studied; row order is not kept.

Genes (5): CYP2D6, CYP1A2, CYP2C9, CYP3A5, CYP2C19
Column: mmc1.docx-0-Enzyme; mmc1.docx-2-Gene

Paper: PMC12139436
